Paper: PMC5386333
Source: Rummagene, which extracts columns of genes from supplementary tables. Genes are given as human symbols even where the study used another organism, and not in the table's order.

Column: bcj201715x1.docx-0-ABI3BP
Caption: Click here for additional data file
Genes (67): TAF1 SYNE1 USP7 KCNJ12 DCLRE1C BRSK1 KCNA5 POGZ CHEK2 KCNA3 TAF1L ANK2 KCNAB3 RFC1 CPNE7 TAF4B GIMAP5 ATM PDCD4 PPP2R5A MDC1 SLX1A EYA4 RB1 TP63 CNGA4 DDB1 ANK3 MYH7B ATP2A3 FANCD2 PCLO INTS6 RBM15B PARP1 ATP1A2 FANCL KCNT2 FIGN STRADA MYH7 RUNDC1 TP53 CDK11A RAD51AP1 CDKN2A AP1G2 ATP2C2 TMC1 APP NEIL1 PRX KCNJ6 NTHL1 WNK4 CCND3 UVRAG ATP8B4 UNC5D PIEZO2 SCNN1A RAD17 BRCA2 APBB1 BLM SYN2 RAD51B

Column: bcj201715x1.docx-0-PRKDC
Caption: Click here for additional data file
Genes (67): POLG LIG3 TTN XRCC5 SPECC1 UBE2A ZNF830 ABCA3 ADAMTSL3 CNOT6 CAMTA1 POLE MSH6 PABPC5 ADAMTS15 DPYD CST7 DDX10 RYR1 XRCC6 THBS4 ABCA7 EIF4A2 AFF2 SERPINA6 ADCK1 LRRC49 CDC123 ABCC9 DHX15 STOML2 SERPINA1 EEF1A1 MED12L FKBP9 PAXBP1 MED13L MDN1 EXO1 ENAM MLH1 LRRIQ3 ALKBH8 ZFP36L1 MLH3 ETF1 CSMD1 CSMD3 ATIC MORC2 POLA1 CALR CPS1 PABPC1 ABCC12 ABCA4 MSH2 ABCB1 RYR2 HNRNPR BTAF1 A2ML1 DDX3X WAC NIPBL SRRM2 APOBEC2

Column: bcj201715x1.docx-0-DUSP
Caption: Click here for additional data file
Genes (56): DOLK ARID1A H1-4 H2AC11 MUC16 NDUFS1 H1-2 GCN1 ESYT3 FRYL DUOXA2 GPD2 ALAS1 ALDH1L2 FBXW7 DMXL1 HACE1 MARCHF7 ETNPPL XDH H1-8 ADH7 DUSP9 MEF2C H2AC6 FMO2 PGM2L1 TRIM37 ERAP2 BAZ1A DUSP2 TET2 CUL4B H6PD CIC CYP24A1 PDZRN4 MEF2B KMT2C HK3 POSTN ALG13 SAMD9 H3C2 IDH1 WT1 ERN2 BCAT2 PDZRN3 DIP2B CCNF SMARCA1 H1-3 BRD4 ATRX SAMD9L

Column: bcj201715x1.docx-0-SETD2
Caption: Click here for additional data file
Genes (69): NPHP1 NSD1 SULF2 EP300 PPP1R9A BMPR1A UNC13C PTPRT COL22A1 HDAC7 CRTC3 ST8SIA3 HMCN1 COL4A2 CREBBP DSEL P3H2 FREM2 OFD1 CRELD2 TCHH ACSS2 FNDC1 TGFBR3 EXTL2 CT55 TLL2 PTPRM CFAP70 CNTN6 EPC2 EZH2 PKD1 MN1 RESF1 IQUB SETD5 IER2 KLHL14 KRT6A SP8 RPGRIP1L EXTL3 SEMA3A KDM6A OR51D1 WIF1 WDR88 LAMA1 B4GALNT2 COL4A6 RGS12 APC OR8H3 VPS13A ACSM3 NFX1 OR6K3 TRRAP MAGEC3 KDM2B COL5A2 KLHL6 FLG GREM2 RTL9 ANTXR1 PTPRF OR10A2

Column: bcj201715x1.docx-0-GPR15
Caption: Click here for additional data file
Genes (69): PTEN MORF4L2 PASD1 RGS1 IQGAP1 GNA12 ZFHX3 ZFP36L1 BRAF CXCR4 PDGFRA AHR HSF2 GABRA1 NLGN2 ADGRL2 GNA13 SLITRK6 TSHZ2 MFHAS1 PHOX2A KIT BTG2 ETV6 GABRG1 POU2F2 HNF1B BTG1 TDRD6 ADGRD1 NRXN3 GRIA2 RAB3GAP1 ZNF354A DLGAP1 NF1 AKAP8 ZNF474 ZBTB1 RELN AKAP9 P2RX5 ZNF91 NRXN2 GOPC P2RY8 CNTNAP5 GPR37 RIMS1 FRMPD1 ZNF608 KRAS BTBD3 ZNF366 ZNF311 ZNF394 SGK1 RAPGEF2 S1PR2 NPY2R ACSS3 ZNF521 RAPGEF1 CHRM5 SLITRK3 ZNF700 DCC ZIC4 ADGRG4

Column: bcj201715x1.docx-0-DUPD1
Caption: Click here for additional data file
Genes (66): DOCK2 PNLIPRP1 TIMM50 USH2A EPHA7 FGD3 PDE1C DENND3 SEMA3D GRB2 LRP1B MPL SLC9A5 LRP3 EXOC6B NGFR CDC42EP1 LRP2 ARHGEF1 TSC22D1 NELL2 SLC4A8 KLB DCX LRIG3 EPHA5 SEMA5A SLC25A48 PLA2G4B PDGFC BSCL2 SLC38A8 PDE6A LRP10 LRP1 LRRN3 GBP6 LIN7C ERBB3 EPHA3 DYNC1H1 DOCK4 GFM1 KDR SLC5A1 ERBIN RHOH FGFR1 AMIGO3 LIFR SYPL1 APOA5 OSBPL10 NCEH1 SLC16A7 KRTAP5-5 ARHGEF2 RHOA PXK MYL7 ANO5 SLC5A12 DCBLD1 RASGEF1A TMEM161A TBC1D31

Column: bcj201715x1.docx-0-XIRP2
Caption: Click here for additional data file
Genes (66): DIAPH3 MYO5C CORO7 DIAPH1 DSP FAT4 PTPN23 PRKCQ FAT2 DSG4 PAPPA2 ZWILCH MPDZ PTPN14 PCCB PCDH7 SHMT2 PPP6R3 FLNC SERINC2 RSL1D1 TMSB4X FAT3 ACTN1 PADI1 PRKCB DSC3 CEP112 MYRIP DSCAML1 INSC KIF21B VPS50 DSG2 PDIA2 KLC3 DNAH10 SPTBN1 DCHS1 DSC2 NLRP7 NEB PROS1 DNAH8 SRPX PNPT1 TMPRSS15 ACTB MYOM2 CCDC97 COBL CAPN7 MYO1G SPEG FAT1 SH3PXD2B NSD2 CORO2A UQCRC1 PBX1 DNAH5 DNAH6 PPARGC1A PPWD1 SPTBN2 PCDHB1

Column: bcj201715x1.docx-0-PCDHB2
Caption: Click here for additional data file
Genes (67): PCDHB3 TNF STAT6 CDH9 IKZF3 CD79A ROR2 PCDHB6 KLF2 ETS1 DCDC1 PCDHB11 TLN2 C9 CELSR3 PCDHGA2 CTNNA3 GJB4 CDH19 HLA-B PPP4R3A FAS TSPAN7 CDH3 CD79B NEXMIF HLA-A SOCS1 MYC STAT3 GJA8 NLRP5 ITGA8 NFKBIA MAP3K7 PRDM16 HIPK3 BCL7A PAX5 ITGA2 MBL2 SOX6 PRDM1 CAPN5 MYD88 BCL2 LILRA2 FOXO1 SIGLEC10 BCL6 KLF4 ITGB3 PCDHB5 PRDM15 PCDHB10 PCDHB15 CDH10 CARD11 CIITA PLEKHA7 EBF1 PIM1 IGLL5 BCL2L10 BCL10 NFIB BCR

Column: bcj201715x1.docx-0-DPF2
Caption: Click here for additional data file
Genes (64): CDC50A ONECUT1 TRAF3 IRF8 UNC5C MTOR SYK NOTCH2 NOC3L ADAM2 SCYL1 LYN PIK3R1 TSC2 CD83 MIB1 HMGB1 PIK3CD MTMR3 ADAM10 TNFAIP3 HLA-DMB ATP10A ANKRD44 TRIP11 TNFRSF14 B2M TENM2 SARM1 TNFRSF11A CFAP57 ACE TPRKB CD70 CFAP251 BTK CD58 TNFSF9 DTX1 TNFSF14 AFAP1 ANKRD50 IFNGR1 WDFY3 CD36 TBL1XR1 TRAF2 ANKRD17 HCK ZP1 ROBO2 TRAF5 MTMR8 MEGF10 LYST JAG1 IRF4 MPEG1 ROBO1 NOTCH1 BLTP3B UNC13B NRK CD74

Column: bcj201715a.nxml--Gene
Caption: have been identified by positional cloning, targeted sequencing or whole-exome/genome sequencing are depicted in **Table 1**  Germline mutations in human DLBCLTP53TP53BP1ATMRAD50RAD51BRAD54BFANCAFANCGBLMBRCA1BRCA2XRCC1XRCC5DDB1MDC1CHEK2PARP1MLH1MLH3MSH3MSH6PMS1PMS2POLBDNTTPRKDCRPA1TNFAIP3UNGLIG1LIG3LIG4NHEJ1DCLRE1CNBNWASPIK3CDPIK3R1SH2D1AIFNGR1STAT3PRF1FASTP63TET2bKMT2ARNF31TNFRSF13CULK4
Genes (48): DDB1 RNF31 BRCA2 SH2D1A PMS2 PIK3CD LIG1 CHEK2 KMT2A PARP1 STAT3 PIK3R1 DCLRE1C POLB RAD54B TP53BP1 RAD51B LIG4 PMS1 WAS PRF1 RPA1 MLH3 BRCA1 MSH3 TNFAIP3 TP63 NHEJ1 MSH6 FANCA ULK4 XRCC5 ATM XRCC1 IFNGR1 TP53 TNFRSF13C NBN LIG3 MDC1 RAD50 PRKDC FANCG MLH1 UNG FAS DNTT BLM
